Paper: PMC7403569
Source: Rummagene, which extracts columns of genes from supplementary tables. Genes are given as human symbols even where the study used another organism, and not in the table's order.

Column: 41422_2020_391_MOESM2_ESM.xlsx-Ta1_treatment_Patients-Group
Caption: analyzed the incidence of lymphopenia in 284 patients infected with SARS-CoV-2 (Supplementary information, Table **S1**)  Supplementary Table S1
Genes (13): C2, CD2, C4A, CD1A, SUPT20H, C12orf57, C5, C9, C3, SLC25A5, CD4, C7, C6
